Paper: PMC7418465
Source: Rummagene, which extracts columns of genes from supplementary tables. Genes are given as human symbols even where the study used another organism, and not in the table's order.

Column: nat.2020.0847.nxml--ASO_target
Caption: In all cases, these active unintended transcripts were associated with small destabilization free energies (**Table 2**)  Target Site Sequence, Destabilization Free Energy, and IC50 Ratios for the ASO:Target Pairs in Figure 9ASO_047APOL1C16orf46DENND1ADSTMYO9APRR14LPTPRMZNF407ASO_059DNM2SLC6A11MVB12BUBL3PDE4DSNX9
Genes (14): APOL1 C16orf46 DENND1A DNM2 DST MVB12B MYO9A PDE4D PRR14L PTPRM SLC6A11 SNX9 UBL3 ZNF407
